Paper: PMC6021371
Source: Rummagene, which extracts columns of genes from supplementary tables. Genes are given as human symbols even where the study used another organism, and not in the table's order.

Column: 41388_2018_220_MOESM1_ESM.docx-3-Gene
Caption: With 120 gastric cancer patients (Supplementary Table **S1**)  Supplementary Table 1-7(DOCX 56 kb)
Genes (22): ZNF469 KBTBD6 PODXL SLC22A17 PSMB8 MMP24 DDX60L EDEM2 NCOR1 PLS3 TCF20 UTP6 SMOC2 DSE SLC25A35 TSPYL1 FGD5 TFAP2A OTP ELF5 TRIL ELOF1

Column: 41388_2018_220_MOESM1_ESM.docx-5-GENE
Caption: With 120 gastric cancer patients (Supplementary Table **S1**)  Supplementary Table 1-7(DOCX 56 kb)
Genes (13): ELOF1 SMOC2 TSPYL1 TFAP2A PLS3 OTP TRIL KBTBD6 SLC25A35 TCF20 PSMB8 ELF5 SLC22A17
